Paper: PMC13036838
Source: Rummagene, which extracts columns of genes from supplementary tables. Genes are given as human symbols even where the study used another organism, and not in the table's order.

Column: table_s9_ddaf200.xlsx-Sheet1-Unnamed_2
Genes (73): ACO2, ACOX3, ADSL, AFF3, AKR1A1, ARIH2, ARL14EP, ARPC2, ATRIP, C1orf56, C3orf62, CACNA1I, CCDC163, CCDC17, CHMP1A, CTSC, CYBA, CYP2D6, DHX36, DRC4, F13B, FANCA, GABPB2, GAPVD1, GPX1, HNRNPH1, IP6K1, IP6K2, JMJD4, KIF21B, KLHDC4, LAMB2, LINGO4, MAFF, MCHR1, MMACHC, MST1, MTMR11, MUTYH, MVD, NCKIPSD, NEK6, OTUD7B, PDCD6IP, PICK1, PIEZO1, PLA2G6, POLD2, POLM, PRDX1, PSMB7, RNF123, RNF166, RPL31, RRP15, SMKR1, SNAP47, SPG7, TARS2, TCF25, TCTA, TESK2, THEM4, TMEM184B, TMEM69, TSGA10, USP34, USP4, WFS1, YKT6, ZNF276, ZNF678, ZNF879
